Source: Rummagene, which extracts columns of genes from supplementary tables. Genes are given as human symbols even where the study used another organism, and not in the table's order.

Genes (48): UBQLN3, OLFML3, ME3, PLCH1, FRMD3, NTN4, PCDHAC1, USP2, KCNJ15, PCDH20, LGALSL, NEDD4L, DMD, KANK4, SERPINA1, CEACAM6, CCN2, SLC25A27, CACNB4, CDKN1C, RSPO3, SEMA6A, SLC25A25, C6, SFTPB, HLA-DPA1, SMAD9, LAIR1, ICAM1, CCDC30, RASAL2, CIMIP6, TRPM6, SLC47A1, PLEKHA6, TIPARP, MS4A14, PTPRQ, ZDHHC11, ATP5F1E, BMX, BLID, NR1H2, DACH1, FZD8, CCL21, GSN, HOXA7
Column: srep11671-s1.pdf-155-MAP7D3
Caption: Supplementary Information

Genes (46): IRX2, FGG, TLR2, FAAP20, PADI4, TSPAN18, LIN7A, TPSAB1, ROBO2, C5orf58, ROS1, DHCR24, EVA1A, IGFBP6, FREM1, SMAD9, EYA4, KCTD12, CISH, DDAH1, TMEM220, ID2, PABPC5, SELENOW, AKNA, KANK4, CA13, DYNLT5, NKD2, ANK2, DPYD, SCIMP, BCAM, CFTR, KL, ABCC6, TUBB1, LMO3, TJP2, EPHX1, TMEM71, CPA3, FGF10, HMCN1, PCDHA11, MYOF
Column: srep11671-s1.pdf-156-TMEM71
Caption: Supplementary Information

Genes (50): SCN1A, IL6ST, COL14A1, FGF2, RERG, ABHD12B, ARHGEF26, PDLIM3, PYGM, CXCL3, CLU, CLMN, TMEM164, CSGALNACT1, PDE7B, NFKBIZ, GPER1, HSD11B1, CFAP299, DMD, GPC3, NEIL1, TMC5, FAM174B, RTL5, SCIMP, ARMCX4, C2, YTHDC1, CCRL2, NPR3, SLC25A37, ZNF717, CTNNAL1, TMX4, TMEM119, SPINK13, PTGIS, GALNT5, AK7, KHDRBS2, FAAP20, TIPARP, ENPP4, ME3, SLC8A1, CFI, KCNQ1, RIPK3, MID1IP1
Column: srep11671-s1.pdf-157-PTPN13
Caption: Supplementary Information

Genes (45): LRRC4B, DIRAS3, ZMYND10, G0S2, EBF1, RAPGEF4, CYP4A11, TNIK, PBXIP1, CES1, NPR3, HMGCS2, RSPO3, GAB3, FOLR2, RTN1, ACSF2, PPBP, EMP3, FCAR, CRIM1, TMEM213, ATP8A2, VXN, CSF2RA, INPP5A, PRDM16, TCEA2, TMEM130, WWTR1, DIPK2B, CRISPLD2, ETV1, THRB, KLRF1, SLC14A1, DPYD, CAMTA1, PTGER2, RSPH4A, CLDN11, ARHGAP24, SLPI, ERBB4, PRSS35
Column: srep11671-s1.pdf-158-HLA-DRB4
Caption: Supplementary Information

Genes (48): PRR15L, TMBIM4, SFTPA1, PCDH17, MCTP1, PARVG, RCVRN, FGA, SSTR1, FAM47E, VAMP5, PAQR5, NFKBID, CD1E, LRRFIP1, JAM3, NR0B2, CFI, RGL3, C1orf21, DKK2, HLA-DPB1, SCNN1G, IL5RA, MMP23B, NFIL3, S100A6, PLEKHM3, CD69, H3-3B, SLC2A3, GALC, TPK1, ZNF385D, FAM13C, BMERB1, CPQ, TPSD1, RNF145, MPP7, CACNA1C, PDE1A, ADAMTS9, LHFPL3, SPRYD7, MAB21L4, HAS1, TRPC5
Column: srep11671-s1.pdf-159-SNX22
Caption: Supplementary Information

Genes (50): LMNA, PCTP, TMEM236, AQP9, RNF133, IP6K3, FLT1, KCNMB4, THRA, RARRES2, VPS37B, PARM1, NPC2, FZD5, GPER1, TAGAP, NCF1, CAPN8, DSEL, AXL, PIP5K1B, CMA1, PRF1, SAMD4A, PROS1, MT2A, CREB5, C5, SHROOM3, RAB27A, FXYD6, KLRD1, LEFTY2, QSOX1, C20orf202, CFAP91, DOCK8, SPATA18, SIAE, GGA2, CES1, SHANK2, LAMP2, MID2, MAST4, ANXA6, SFTPB, ROBO2, SIGLEC5, STBD1
Column: srep11671-s1.pdf-160-C8orf4
Caption: Supplementary Information

Genes (45): ZBTB21, KLF10, DTX4, FAT3, PPFIBP1, PCDHB15, LURAP1L, CD69, MAFF, ST6GALNAC5, PLAAT4, EVI2B, DRAM1, GALNT12, SAMD4A, AMY1C, SMTN, AKAP12, CAPN9, ADGRL4, SLC24A3, NLRP3, SPON1, VASP, KBTBD11, GLS, HLA-DPA1, SGIP1, PPP1R9A, CFAP221, CETP, MALL, SLC47A1, CEP112, RASSF2, RBPMS2, EGR2, CMTM8, COL14A1, GABARAPL1, SLC34A2, CTSW, GEM, MUC1, BMPR2
Column: srep11671-s1.pdf-161-TLE2
Caption: Supplementary Information

Genes (51): JADE1, TAOK3, DYSF, MLPH, EBF1, ENTPD1, SHC3, DOK6, MASP1, KIF6, PLIN2, KCTD16, NECTIN3, BIN2, ENPP2, LCN6, GPRC5A, TNIK, SLC34A3, RIPOR2, NXPH3, ARHGDIB, MAS1L, C8B, SLC15A2, FRMD3, ADGRG2, THSD1, SMTNL2, TMEM64, MVB12B, ZDHHC14, SLC7A7, LILRB5, SLCO2B1, TMEM150B, HOPX, SLN, CX3CR1, NFIB, C4BPB, SHISA3, PLAC8, RASGEF1B, ABCB1, DYNLRB2, FAM13A, NLRP3, HLA-DOA, CAVIN3, DNAH6
Column: srep11671-s1.pdf-162-C12orf49
Caption: Supplementary Information

Genes (49): ABLIM1, UGT2B4, KIAA0513, BTK, FOXO4, CXCL16, KLRD1, CSF3, RUNDC3B, NIBAN1, SCGB3A1, NR4A3, RMDN3, MCOLN1, LILRA2, TARP, ZNF608, IYD, GLP2R, CES1, FBLN1, PRKCE, KLF8, PKDCC, DUOX1, GUCY1A1, SETBP1, FAM107B, CD37, FLACC1, CUL3, AQP4, CD47, DUSP3, OCLN, NCF4, MT1M, CAPN2, SAMD5, CD52, ECM2, WWC1, MRTFB, HLA-DRB3, CDH19, ARC, EVA1C, STXBP6, ATP13A4
Column: srep11671-s1.pdf-163-RALGAPA2
Caption: Supplementary Information

Genes (50): SAMD4A, TNFRSF14, CAST, C1QA, APBB2, CADPS2, NCF1, MMP24, KCNA3, UBQLNL, SLC15A3, KCNIP1, RMDN3, LIPH, LEAP2, GBGT1, PVR, TREM1, PRDM5, LMO2, SCEL, ACACB, APOH, NIPAL3, PRG4, PPIL6, CD74, PI16, PKDCC, MT1E, PARD6B, UBXN10, SLC22A15, KLF8, LAMA2, C16orf54, SNX33, TBX2, ABLIM1, MSR1, NFIB, ZFPM2, AKAP7, CYP27A1, ZNF704, CARD16, PCDHA3, NPNT, IL3RA, SGCD
Column: srep11671-s1.pdf-164-RCHY1
Caption: Supplementary Information

Genes (49): CCDC141, GAB3, ANXA3, LILRA6, SGMS1, GPR146, KLF7, TRHDE, UNC5C, ALOX15B, SLC14A1, SBSPON, AP1S2, SLC26A9, MYOC, RGS9, CLCN4, MCAM, NFE2, MYOZ1, DOCK11, TBXAS1, MNDA, MSLN, CEP126, TMEM64, CASKIN2, PXMP4, C5AR1, CD5L, VWA5A, HLA-DOA, CD300LF, TMEM164, HERC3, ZNF521, BMP3, CDH6, GRK5, QSOX1, CGN, DST, CADM1, ANTXR2, PDE4D, ELL2, CCDC102B, NCF1, MSR1
Column: srep11671-s1.pdf-165-LAMP3
Caption: Supplementary Information

Genes (46): SERTAD1, ENTREP1, SHROOM3, CLCN4, RILPL2, ERP44, MFNG, SLC19A2, SNTB1, ERRFI1, HLA-DQB2, ENTPD1, CST3, ERP27, COLEC12, DOCK2, HLA-DMA, ATF3, LPIN2, MEOX2, ECRG4, ECHDC1, TYROBP, MFSD2A, SNX30, MTURN, CXCR1, TLR4, JUND, SHC3, NR3C1, PPIL6, LILRB3, FOXA2, RP1, METTL15, TBX4, LGALS3, ATP13A4, NFASC, SESTD1, DIO3, VPS13D, CALCRL, FIGN, ABCC9
Column: srep11671-s1.pdf-166-ULK2
Caption: Supplementary Information

Genes (48): CFAP91, PIP5K1B, LAT2, DNALI1, ARHGEF26, MRGPRF, TMOD1, AKAP6, IFNGR1, SESTD1, SCGB3A2, CYS1, SCGB1A1, ABCG1, DAB2, ADGRE3, SDCBP, MECOM, ADHFE1, IQCN, PLCL1, ATP8A1, GRAP, SGIP1, ADAMTSL2, NFASC, CRIP2, MGAT3, KCNK17, ACAA2, C9orf152, PHYHIPL, ST6GALNAC3, PRKD1, SPATA6L, TSPAN12, RAB11FIP1, EBF1, PLK2, CSGALNACT1, LRRC32, PLN, MAP3K6, SGCD, EVA1C, SPTLC3, GASK1A, TMT1A
Column: srep11671-s1.pdf-167-SEMA5A
Caption: Supplementary Information

Genes (49): ATF3, ABCB1, SLFN11, ABCC6, APOL3, NOTCH2, LRRK2, NFIA, IL16, USP47, IRAK3, PLG, OSR1, NANOG, ETV1, KLB, LAMA4, MSRA, CRACDL, SLC16A5, TMEM232, PCDHGB6, MYRIP, PLEKHM3, ACAT1, TSPAN7, STXBP6, TENT5A, HOXA6, SOCS3, EPB41L5, PLCB2, NES, BTBD9, KCNK17, TLR3, ZEB1, SYNE3, FAM184A, ZDHHC15, F11, GPC3, PTGER4, ACSL1, SLC40A1, NKX2-1, SERPINA1, OLR1, PROS1
Column: srep11671-s1.pdf-168-ALDH6A1
Caption: Supplementary Information

Genes (43): CREBRF, C1orf87, SLC11A1, IFNAR1, OTULINL, COL13A1, PPM1K, ZNF471, DEPP1, ITM2A, NCMAP, MAGI1, MYO16, LAMC3, MCTP1, EPB41L4A, PEG3, CAP2, PDE4DIP, USP44, AXIN2, FAR2, HBEGF, PRDM5, TIMP2, SLC18A2, TK2, COX18, SERP2, NCF2, ELAPOR2, CEBPB, PIK3R5, NCKAP5, USP53, TNFRSF10C, PRDM6, MAPRE2, ADAM33, PIEZO2, SCNN1B, WASF3, C19orf38
Column: srep11671-s1.pdf-169-PIGR
Caption: Supplementary Information

Genes (45): STAT5A, SFTPD, MAP3K20, MPDZ, ZHX3, RNASE1, IL18R1, MXI1, SORT1, AAMDC, DOK2, CC2D2A, C1orf162, SFTPA2, PTPRU, SYBU, SH3BGRL2, SRPX, ABHD6, TMEM74B, SESN1, NBL1, PFKFB3, ID4, FAM124B, SLC2A3, GNGT2, ITPK1, VSIG10, MYRF, PLLP, KLRG1, DCN, SPRY4, MAN1C1, TMEM47, KCTD12, OGN, GALNT16, MGP, PCDHA12, ACSS2, USP54, DTHD1, TSPAN2
Column: srep11671-s1.pdf-170-Unnamed_1
Caption: Supplementary Information

Genes (48): AMIGO2, PRKG1, GGT1, PCDHGB7, OGN, RASSF3, TSPAN15, MVB12B, MUC1, N4BP2L1, LILRA5, LBH, ZRANB1, CARD6, MS4A2, PLXNA2, KCNT2, DCN, PTGFR, TTC7A, CXCL12, RAMP3, COL4A4, GLS, IER2, CYSLTR1, LRRC2, PCDHA5, ZNF608, DYNLT4, NKD1, BMP3, TMEM236, ST8SIA1, TNFSF13, C14orf132, AGR3, LIX1L, MSN, CEMIP2, HPGD, MICAL2, GGTLC2, SLC14A1, ANOS1, RHOB, TBX3, EVA1A
Column: srep11671-s1.pdf-171-HNMT
Caption: Supplementary Information

Genes (51): RAB8B, TCF7L2, CHIA, NECAB1, IL6R, HOPX, LBH, MYO1F, NFKBIA, CCDC85A, MGLL, HACD4, PLCXD3, DNASE1L3, FILIP1L, REM1, SAMHD1, NDRG2, SPTLC3, LTBP2, PCDHGA9, NAA38, GIPC2, RGS3, ZNF214, NCKAP5, ARHGAP20, STOM, SPARCL1, SMAD7, STARD9, PCDHGC3, SELP, LRRK2, SLC27A1, DENND3, NFIA, GANC, CAMP, DNAAF11, PPP1R12B, GMPR, IL6, MYRF, IL6ST, GIMAP7, MOB3B, NR4A3, ST6GALNAC3, WLS, CCDC17
Column: srep11671-s1.pdf-172-AVPI1
Caption: Supplementary Information

Genes (52): LPCAT1, SGCG, GAS7, AREG, FCN1, RAB11FIP1, PLEKHO2, FBXL7, ALDH2, IHO1, FAM229B, SLC19A3, SOX7, CTSH, PKD2, CAV2, LTA4H, SPIDR, CCM2L, APBB1, PXMP4, SULT1C4, CXCL12, PHYHD1, HIF3A, ADHFE1, MSRB2, HEYL, ST3GAL5, CCN5, MAP3K8, CAST, GALNT18, PIEZO2, DNAAF9, DNM3, CA3, ANKRD28, SSH2, NAPSA, VAT1, MYL9, STS, RND1, S100A3, EPB41L5, FBLN1, SYNPO, SLC39A8, NPHP1, F8, CLOCK
Column: srep11671-s1.pdf-173-Unnamed_1
Caption: Supplementary Information

Genes (52): MAL, FAM149A, CCND3, GGT1, CLIC2, DLC1, ACACB, C4BPA, KIAA0040, KLF4, IQSEC3, ACSL5, OPHN1, ESYT3, CCDC69, ZMAT1, PRICKLE1, TMEM273, VAT1, HEMGN, WSB1, ANKRD44, C16orf89, TMEM37, CYSTM1, UTRN, RAB17, C10orf67, UPK3B, TTN, PHACTR2, C11orf96, FLI1, SLC44A2, ZCWPW2, TNFRSF10D, DENND2A, TACC1, WFDC1, SIRPG, IL16, ASAH1, HPCAL1, HLX, SYDE1, SGCE, MEF2D, REPS2, TM4SF18, ABCA3, ENTREP1, GAB1
Column: srep11671-s1.pdf-174-PNPLA2
Caption: Supplementary Information

Genes (45): MYH11, NEDD4L, AR, TRPV2, MICA, NEXN, WTIP, ZCCHC24, SLC12A4, CALCOCO2, ROR1, IRAG1, MYO5C, IL6ST, MUSTN1, FNIP2, NAV3, VSIG4, TTC28, ANKRD1, HLA-DMA, RBP4, RNF144B, PRXL2C, FMO3, DUSP6, AQP1, AKAP12, PODN, SLC6A4, FBP1, ACSS3, APLP2, CAPN3, ADAMTS7, PDCD6IP, GNA14, GNG7, UACA, LGI3, PDE1C, MEIS1, C1QTNF7, SECISBP2L, NR3C2
Column: srep11671-s1.pdf-175-SHANK2
Caption: Supplementary Information

Genes (47): HEG1, CHRDL1, STX3, DOCK6, RDX, CADM1, SELPLG, SIK2, CCL23, MAGI3, ARHGEF10, DOCK9, TRIOBP, PDE4A, RFTN2, RASL11A, REEP5, CABLES1, WWC3, EFEMP1, ARAP1, RGS2, AHCYL2, CAMK2N1, CLEC12A, SIRPB2, ZNF385B, FCHO2, CXCL16, COL4A3, RSU1, STX12, USP9X, EIF4E3, TNS1, MAGI1, RIN3, BTNL8, EDN1, LRRN3, TOR4A, CHPT1, STEAP4, DIXDC1, PGM5, SIK1, ZBTB20
Column: srep11671-s1.pdf-176-IL18R1
Caption: Supplementary Information

Genes (50): ADH1C, KIAA0408, CCNH, MSRB3, GFRA1, STX2, MAP1LC3C, OTULINL, TPCN1, PAPSS2, HNMT, AREG, RSPO1, TNNC1, WWC2, VWA3A, RORC, MYLK, CYP4Z1, RSPO2, RXRG, ATP11A, ITGA10, RNPC3, PARD3B, SGCA, PDXK, IL6ST, SASH1, CTSF, NRP1, SYNE3, VWA5A, GRAMD2A, SIRPB1, RHOB, CST6, TSPYL2, DNAJC18, OPTN, TGM2, NES, STARD9, SPI1, NEDD9, PLIN5, PLA2G4F, FKBP5, RAB37, ATP1A2
Column: srep11671-s1.pdf-177-MLPH
Caption: Supplementary Information

Genes (49): FERMT2, NRGN, EPB41L4A, FARP1, DAPK2, GIMAP1, JUNB, SULT1A4, NAPSA, PRELP, PGC, FOLR3, NFIB, DENND3, TMEM139, PCDHAC2, ELMO1, SEC14L4, BCHE, PURA, GMFG, SDR16C5, MAOA, RSU1, PRRG1, RHOU, DDX3Y, RAPGEF2, CCDC7, RAB11FIP2, SLC4A4, LRP2BP, SORBS2, ENG, EEF2K, EMP2, C1orf115, TREM1, PPP1R12B, PLA2G10, ZNF366, AXIN2, GFOD1, LAMC3, IL6ST, GATA5, NR4A2, CRTAP, SIRPD
Column: srep11671-s1.pdf-178-PRDM5
Caption: Supplementary Information

Genes (49): SLC46A2, LRRC36, ABCG2, HIF3A, ALKAL2, BMP2, LTA4H, SELP, SFTA2, TRIM71, NAV3, AQP4, BCL6B, LIMD1, MYLK, ITPR1, AMOTL2, FLRT3, ARID5A, GLIPR2, MS4A2, RAPGEF5, ADGRL2, CEACAM21, ZBTB20, ANGPTL1, SOCS2, ABCC9, DOCK5, GABARAPL1, LPL, CCDC141, NHSL2, KCNJ8, FYB2, PHACTR2, FCRL6, MYO5C, ARHGAP42, KIAA1328, FGD3, SLC1A1, SIDT2, NBEAL1, SEC22C, BST1, FGR, FAM241A, WIF1
Column: srep11671-s1.pdf-179-IL33
Caption: Supplementary Information

Genes (46): DES, USP53, ANGPTL1, EIF5, LRRN4CL, MMP19, CELF2, SLCO2A1, ARHGEF17, CALCRL, JADE1, RNF122, CRIP1, PON3, ZHX3, ALKAL2, ABLIM3, EGR3, CYP2U1, LTBP4, SFTPC, AHNAK, RPGR, TLL1, ALOX5, RHEX, DELE1, CCDC69, ADGRL2, DISP1, PALM2AKAP2, ZFAND5, KPNA5, AFF3, TLDC2, MYOCD, NEDD4L, FIBIN, HSPB8, RNF148, NME5, EPDR1, MGP, SYNM, BTBD9, SGMS2
Column: srep11671-s1.pdf-180-TMPRSS2
Caption: Supplementary Information

Genes (48): HSDL2, DAPK1, RAB37, ABLIM1, HSD17B6, CRIP1, SNX25, ICAM4, LAMA4, ACKR1, CYTH3, PHACTR2, PDE2A, RXFP1, NRP1, SLC5A9, ADGRL4, MBIP, FOXF2, SCARA5, TTPA, PTEN, IL18R1, MTCL3, RECK, PCDHGA8, SLC16A4, TJP1, CIMAP3, MARCO, SLC44A2, SELENOP, PPP1R3C, PAG1, TYRP1, VAMP2, PGC, CAV2, CC2D1B, ZFP36, CYP4B1, GIMAP6, LATS2, ADGRD1, TBX5, ZHX3, ADH1A, ADIRF
Column: srep11671-s1.pdf-181-PKHD1L1
Caption: Supplementary Information

Genes (51): ADAMTSL3, TLCD2, EDN1, GLIPR2, KLF15, MGLL, SERPINB6, RAPH1, IFT57, HLF, ADAMTS15, NTRK3, WASHC2C, MRC1, UTRN, MINDY4, SASH1, HHIP, ZEB2, TGM2, GIMAP8, LMO7, NFIB, MOCS1, UBTD1, KCTD16, EMP2, JUN, APOBR, SEMA3E, ESYT3, EGR1, TFPI, SERINC3, PPM1M, IL6ST, HPGDS, CD302, AKAP13, PTPRQ, CACNA1D, PXN, ACOXL, DDR2, CLIC5, IDNK, LAMB2, UNC13B, SCN4B, PALD1, RECK
Column: srep11671-s1.pdf-182-HSD17B11
Caption: Supplementary Information

Genes (52): RASGRF1, SNX1, MOCS1, ARRDC3, LHFPL6, VAMP2, RNF125, DNAJC15, SYNE1, CYYR1, TGFBR3, CRTAC1, PECAM1, SORBS2, DOCK9, SCUBE1, FRY, ALOX5AP, EDNRA, TXNIP, ZFAND5, MITF, ABI3BP, FMO5, NR3C1, GSAP, SORBS1, VSTM4, TRIM14, ZEB1, MYO15B, SPRY2, CD34, RPGR, NOTCH4, TRDMT1, MINDY4, NLRC4, ART4, VSIG2, PLK3, CSRP1, ABCC6, TEC, CPB2, PLSCR4, CAPN7, ROR1, SEC22C, ATP1A2, FFAR4, ARRDC2
Column: srep11671-s1.pdf-183-LRRN4
Caption: Supplementary Information

Genes (51): MACF1, STN1, CYRIA, PPARG, HBB, RSPO4, CLIC5, HECW2, GYPC, GPA33, LRMDA, MBIP, MTURN, CD55, CCDC102B, TSC22D3, IQUB, PTPRG, TMEM245, ERGIC1, TYRP1, THSD1, HGF, SNX30, CAB39L, TMEM204, PRICKLE2, HSPB7, PHACTR1, RGS5, LEPR, DIPK2B, ADAMTS1, SULT1A2, KCNE1, ARHGAP18, NTNG1, RS1, CACNA2D2, TTN, CFLAR, CXCL2, AFAP1L1, TRIOBP, PEAK1, SPTLC3, CDKL2, CASP12, VIPR1, FCN3, C1orf198
Column: srep11671-s1.pdf-184-NCAM2
Caption: Supplementary Information

Genes (50): TSPAN4, HYAL1, CGNL1, ECSCR, MITF, PEAR1, ZFAND5, GATA6, STAC, ADAMTSL4, HSPB2, CDKL1, ADGRD1, CYB5R3, GPRIN2, CLEC1A, UNC5C, APOLD1, FCER1A, ITGA1, SERPINB6, ANKRD29, RAI2, UTRN, CD36, PDK4, ITLN2, RRAD, GUCY1A2, SPTAN1, PMP22, KLHDC1, TPCN1, PCYOX1, NR5A2, DOCK9, SH3BGRL2, B3GNT7, FMO5, FRAT1, NOD1, DPEP2, ANKS1A, CAVIN2, TDRD10, ABCA8, LMO7, ERG, FOXF1, SOD3
Column: srep11671-s1.pdf-185-LST1
Caption: Supplementary Information

Genes (47): GKN2, SERTM1, LTBP4, IL33R, CALCOCO1, HYAL2, AK1, SPRY4, KIF13B, KIF1C, CNRIP1, LIFR, PNPLA6, RASGRP2, LIMS2, RGN, JAM2, ADPRH, PKNOX2, ACADL, ABCA8, DPYSL2, MITF, PDE8B, DCUN1D3, ARHGAP31, RGS5, MPRIP, MS4A15, LMOD1, ABI3BP, PLCE1, PLA2G1B, APOLD1, MDM2, RASIP1, IL16, FILIP1, AHNAK, GRIA2, PDE1C, HBA2, ATP10A, KIF9, AGTR1, MACF1, JDP2
Column: srep11671-s1.pdf-186-LOC284232
Caption: Supplementary Information

Genes (51): RASSF8, SLC19A3, NINJ2, ROR1, BNC2, BEST1, TAMALIN, TNFSF12, OLFML1, CALCRL, FRY, SIRPB1, ZEB2, GAS6, LEPR, CCN1, PLPP3, RHOBTB2, CAV1, GDF10, SYNE1, HMGCLL1, ADGRF5, SMAD6, SPATA6, CCDC68, STEAP4, ADRB1, NFIX, RANBP3L, FABP4, SERPING1, SERINC1, NEDD9, LCN10, GPR20, CXCL2, MYCT1, C1orf116, GCOM1, ANXA11, EPS15, CYB5A, KLF6, TPPP3, ITPRIP, FRAT1, COL6A6, NDNF, TAOK2, CFP
Column: srep11671-s1.pdf-187-CASS4
Caption: Supplementary Information

Genes (49): LYVE1, CDKL1, ZMAT1, SLIT2, CPAMD8, ADCY9, TRDMT1, PLCE1, RPS6KA2, SNRK, MTARC2, ADGRD1, COX4I2, LYST, ADAMTSL3, HBA2, ITIH5, FCGRT, GNAQ, STARD13, MYADM, HBD, SERPING1, CD34, JAML, ARHGEF6, SPOCK2, ST8SIA6, PGR, BTG2, SORBS1, JCAD, RASL12, OSCP1, KIAA0040, FGD4, SYNPO, GPCPD1, RGCC, SPATA6, STX11, HOXA5, RTKN2, ADARB1, CDO1, ANKRD42, ABLIM3, GPX3, PPP1R14A
Column: srep11671-s1.pdf-188-FGD4
Caption: Supplementary Information

Genes (51): CAB39L, TFPI, CAMK2A, GJA4, DUSP1, FYCO1, SELENOP, LEPR, NR2F1, SRI, VGLL3, SPRY1, ANGPT1, CASS4, TMC2, ALDH1A2, CPED1, CC2D2A, GLDN, DPT, ARAP3, GADD45B, RASSF3, A2M, JAM2, IGSF10, ALDH3B1, RPGR, GPD1L, HPSE2, FOSB, PREX2, EPAS1, CTDSPL, ADRB2, ADARB1, MYO9A, LONRF3, PCYOX1, CRY2, ARRB1, SORBS2, PIK3R1, CTDSP1, FERMT2, EDNRA, SLC27A3, CLIC5, PHACTR1, CBX7, MAOB
Column: srep11671-s1.pdf-189-SELENBP1
Caption: Supplementary Information

Genes (52): GCOM1, FHL5, RAPH1, SERPING1, PDZD2, MMP28, CFLAR, FGD5, TBX5, CPED1, PKIG, KIF13B, FAXDC2, SCN7A, RAMP2, SPTBN1, MYOCD, PREX2, AOX1, TSC22D1, ADCY4, RASGRP2, EFCC1, SLC39A8, AFF1, MPRIP, TIMP3, ASPA, ARHGAP44, TTLL11, PPP1R14A, MMRN1, CD59, GNG11, SOX17, KDR, VGLL3, PID1, LIMS2, LMTK1, ACVRL1, VWA3A, TGFBR2, AQP1, ELN, ESAM, SIDT2, ADH1B, CITED2, PEBP4, ST8SIA6, JAM2
Column: srep11671-s1.pdf-190-SHE
Caption: Supplementary Information

Genes (51): RRAS, SVEP1, PRX, LIMCH1, HTR1F, SHANK3, ADGRG6, PDLIM3, CFL2, TDRD10, JHY, SCN7A, FOS, SNX25, SYT15, CABCOCO1, ADGRL2, UNC13B, NEXN, CCL14, SECISBP2L, TNXB, PPP1R15A, CLIC3, PXDC1, PECAM1, FRY, RILP, MYH10, SLIT3, GCOM1, FOLR1, VEGFD, ADGRF5, CTSO, AOX1, RPS6KA2, PALMD, JCAD, ARHGAP44, NTNG1, FEM1C, AGER, AKTIP, TNS1, RBMS2, VWF, ITIH5, MXD4, C7, QKI
Column: srep11671-s1.pdf-191-TAL1
Caption: Supplementary Information

Genes (55): ARHGAP29, F10, EHD2, SLC16A12, PTGDS, CYBRD1, FAM162B, TMEM245, CYP2B6, S100A4, NDST1, LMCD1, TNFSF12, ROBO4, ALDH3B1, CFD, SH3D19, SUSD2, PECAM1, MCEMP1, NPR1, EMCN, AGER, WFS1, PTH1R, NTNG1, DAAM2, NR4A1, ABCA6, CD151, PCDH12, COX7A1, LIMCH1, TMEM88, VEPH1, EDNRB, CD93, TNS1, RBPMS, HPSE2, MYADM, ICAM2, S1PR1, IGIP, BMPER, DIPK2B, ITGA8, UTRN, KANK2, BTNL9, CLDN5, BMP5, NOSTRIN, PDLIM2, ADRA1A
Column: srep11671-s1.pdf-192-GRK5
Caption: Supplementary Information

Genes (48): HIGD1B, LONRF3, IQSEC1, BTD, FAT4, TNS2, USHBP1, FBLN5, TMEM100, HSPB6, SCARF1, AOC3, PER1, ATOH8, CLEC14A, FZD4, ST6GALNAC6, TDRD10, IL16, FILIP1, RNASE4, ATP1B2, HIP1, MUSK, CYBRD1, BTNL9, KLF9, PGR, SH3BP5, CA4, ADAMTS8, CD302, MXD4, DOCK5, CAT, STARD8, ITGA9, MMRN2, LAMB2, GPX3, CAV1, PDE4D, LRRFIP1, CYP21A2, GRIA1, SH2D3C, INMT, SUSD2
Column: srep11671-s1.pdf-193-LPHN2
Caption: Supplementary Information

Genes (43): RAPGEF3, RBMS3, CCBE1, TEK, PTPRB, STARD13, ARHGAP6, FXYD1, SYT15, PTPN21, ADAMTSL4, CLEC3B, CAVIN1, LDB2, RBPMS, FHL1, SYNE1, HNF1B, CSRNP1, TNXB, TIE1, INMT, LRCH2, DHRS12, PLEKHH2, MAMDC2, HMGCLL1, DOCK4, PLAC9, DLC1, FAM107A, CLDN18, TCF21, FMO2, PTPRM, RHOJ, CDH5, ANG, CITED2, FLT4, KLF2, MFAP4, KANK3
Column: srep11671-s1.pdf-194-SPTBN1
Caption: Supplementary Information

Genes (55): ATP10B, ABCA13, KCNH8, HMGB3, ARL14, FTHL17, SPRR4, KLHDC7B, POU2AF2, CXCL11, ANKRD18A, TMCC2, KLK8, ABCC5, CHGB, CNIH2, TSHR, SDK2, RUNDC3A, FOXL2, DLL3, GPR50, SYT7, COL5A1, NKX3-2, JUP, FXYD3, C6orf15, SERPINB7, ZNF93, S100A7, CALHM6, MIA, NRIP3, SPRR1A, SCD5, HOXC13, MKRN3, SYT5, MAGEB2, CDHR1, PNOC, CA12, MAGEA9, RASSF6, SPRR3, XRCC2, BNC1, ERC2, EPHA7, SPRR2G, CSTA, HOXB13, CDH17, POFUT1
Column: srep11671-s1.pdf-218-GALNT3
Caption: Supplementary Information

Genes (55): CREG2, KHK, PLEK2, HTR2C, SBK1, GABRG3, DEFB103B, UBE2QL1, JAG1, FZD3, FAM111B, SMCO2, FRK, SCN8A, MUCL1, EEF1A2, CYP2C9, SOX9, PRRX2, GCLM, TAFA4, CLDN1, TKFC, CCR8, PERM1, KCNK2, CYP4F11, NGB, COMP, MAGEA2B, FOLH1, SOX4, ERICH5, DST, NELL2, CYP27B1, NIPAL1, LOXL2, MIXL1, ZNF703, VWDE, DNASE1L2, ESS2, TLX1, SLC35F3, PKP3, SOX15, NRXN1, BSND, BEND6, MMP10, MARCKSL1, TMEM177, CHAC2, SLC2A5
Column: srep11671-s1.pdf-219-LCE3D
Caption: Supplementary Information

Genes (55): TFAP2A, MSI2, ZNF138, TGM5, MARVELD3, TESMIN, PLA2G4D, LCE1C, TROAP, BMP7, C12orf75, DAPL1, SPRR2B, HOXD13, CAMK2N2, NALF2, SLC6A15, GSDMC, TRIT1, MLLT11, STYK1, CSTL1, SPRR2F, SQLE, ULBP2, CHP2, SLC7A11, HOOK1, CXCL9, ZNF280A, USH1G, LUZP4, GCLC, SFN, ZBTB12, STEAP1, CILP2, B3GNT3, LHX2, COX5A, HSF2BP, SPRR1B, HOXC8, SGPP2, TRIM45, YBX2, MSX2, RPL39L, GRHL2, PODXL2, HES2, TNFRSF13C, GCGR, NKAIN2, MRAP2
Column: srep11671-s1.pdf-220-GABRA5
Caption: Supplementary Information

Genes (55): DSC3, SBSN, TUBA1C, C9orf40, TP53TG3, COL1A1, CCN4, ADGRL1, VTCN1, TRIM29, L2HGDH, GJB6, ADAM11, HES6, TLCD3A, CXCL10, HPCA, COL3A1, TRIM2, SMC2, ZNF714, NDE1, C21orf58, ASCL2, MXRA5, GRIN2D, CFAP20DC, BARX2, KRT16, SMO, HOXB7, MTFR2, TMPRSS11A, MZT1, MMP1, PPP1R14D, ZNF750, ISL2, DSC1, TMPRSS11D, SERPINB3, GRHL1, GJA3, TMEM63C, TFAP2C, DSG2, IGFL3, POMK, SPRR2A, SACK1H, KIRREL2, SLC44A5, PGLYRP3, ZNF695, KCTD1
Column: srep11671-s1.pdf-221-GNB3
Caption: Supplementary Information

Genes (54): IBSP, ADGRF4, SOX2, GPX2, TWIST1, EN1, TRPV4, AK4, MIF, PGLYRP4, LAMA1, ALPK2, WDR62, LYLDT1, NCS1, NEIL3, KCND2, TMEM184A, NOP2, IRF6, MAP6D1, KRT6A, FRMD6, CORT, ARHGEF19, CBX2, USH1C, C1QTNF12, CLDN16, NMU, ETNK2, TEX15, SULT4A1, FERMT1, CEP152, FAT2, CROT, KRT6C, SLC25A21, SLC7A1, OTOP3, WFDC5, ASNS, GPI, KRTDAP, HSD17B1, COX6B2, CCL26, LY6K, CLDN10, FBXO27, GRIP1, EMX1, PGBD5
Column: srep11671-s1.pdf-222-SPOCK1
Caption: Supplementary Information

Genes (53): CNGB3, LRP12, P3H4, CDH3, SERPINB5, CBLC, PI15, ZNF556, SDR9C7, RAC3, NRARP, TMEM14A, IL22RA1, DYNLT2B, COQ3, CCNE2, RAB26, POF1B, GPR19, WASF1, CXCL13, FOXE1, AGMAT, ENTHD1, PRDM13, UCN2, LYPD3, FGF11, DDX11, CHAF1B, SIX2, NECTIN4, MCM7, ABTB3, HOXC10, FAAP24, POU3F1, DSG3, STAP2, GMNN, LMNB1, MMS22L, MINAR1, FKBP4, HOXD10, SFXN1, FAM171B, TOP6BL, ZP3, RAD51AP2, FAP, OTX1, CYP24A1
Column: srep11671-s1.pdf-223-CKAP4
Caption: Supplementary Information

Genes (54): PIF1, RNASEH2A, THBS2, SLC1A4, OVOL1, TOPBP1, TNS4, GAL, SNRPA1, KIF22, F12, SLC25A48, IGSF1, C12orf56, PIGW, EPOP, SLC6A8, ZNF146, MRPL3, PAIP1, TTF2, TUBB8, SKA3, MARS2, HAPLN3, CNFN, SMARCB1, TMTC3, ITPKA, PLPP4, FJX1, CAD, XDH, SLC5A5, KRT6B, CDK5R1, MELTF, CLCA2, IQGAP3, NHS, CCDC34, BDH1, GART, SYT12, EXOSC5, GJB3, VANGL2, DHFR, KRT5, GPRIN1, HPDL, SLC5A12, DLX5, GPT2
Column: srep11671-s1.pdf-224-SKP2
Caption: Supplementary Information

Paper: PMC4498179 (part 2 of 3)
